Paper: PMC10809517
Gene lists read by software from the paper's tables and supplementary files (Rummagene). Names were converted to human gene symbols, whatever the organism studied; row order is not kept.

Column: 12931_2024_Article_2685.nxml-Table_4-Protein_abbreviation
Genes (10): ALDOA, FLNA, JCHAIN, LPA, MSN, PDLIM1, PPBP, TLN1, TPM4, VCL
